Source: Rummagene, which extracts columns of genes from supplementary tables. Genes are given as human symbols even where the study used another organism, and not in the table's order.

Genes (26): LOX, NLRP8, GSTA2, MAP3K19, AOAH, VPS53, IQGAP2, BCL2L14, HDAC9, WWOX, GPATCH4, SKIL, BIN2, KIDINS220, RNF31, POGLUT2, PLD2, SERPINA4, CPED1, CIITA, ZBTB46, LDLRAD4, SMAGP, MICAL2, KCNMA1, SIGLEC15
Column: fimmu-12-664024.nxml--Nearest_Gene
Caption: Bonferroni correction, no statistical difference was found in any SNP (P < 1.32E-03) ( **Table 4**)  Multivariate logistic regression analysis of 9 SNPs from published studiesHMOX1HMOX2IL-6IL-12BIL-1R1IL-10RBIL-10RAIL-1RNIL-28B

Genes (8): IFNL3, IL1RN, IL6, IL12B, IL10RB, HMOX1, IL10RA, HMOX2
Column: fimmu-12-664024.nxml--Gene; DataSheet_1.docx-8-Supplementary_table_9_Univariate_analysis_of_9_SNPs_from_published_reports_in_the_combined_group

Genes (8): BIN2, CSMD2, ADRA1B, KCNMA1, SMAGP, PGC, CPED1, LDLRAD4
Column: DataSheet_1.docx-3-Supplementary_table_4_Highly_significant_variants_P_1_10-5_identified_from_genome-wide_association_study_5
Caption: run. The average sequencing depth was 39.09×, and the coverage rate was 96.49% ( **Supplementary Table 1**)  Click here for additional data file

Genes (26): PHF1, ALKBH8, DOCK8, NOB1, MKNK1, ANKRD27, PKHD1L1, CC2D2B, PLB1, RERE, TNK1, SLC22A9, FRMPD2, DISP3, DNAH11, MFAP1, ITIH5, SLC25A26, RPL3L, ADRA1B, FAM47E, AGBL1, CDC42BPA, PXDN, OR7D2, RPGRIP1L
Column: DataSheet_1.docx-4-Supplementary_table_5_Gene-based_association_analysis_in_group_1_2
Caption: run. The average sequencing depth was 39.09×, and the coverage rate was 96.49% ( **Supplementary Table 1**)  Click here for additional data file

Genes (24): KCNMA1, CIITA, MICAL2, VPS53, SERPINA4, IQGAP2, MAP3K19, NLRP8, LOX, RNF31, KIDINS220, BCL2L14, HDAC9, LDLRAD4, WWOX, SIGLEC15, SKIL, PLD2, GSTA2, GPATCH4, ZBTB46, POGLUT2, BIN2, AOAH
Column: DataSheet_1.docx-5-Supplementary_table_6_Univariant_analysis_of_29_candidate_variants_in_group_2; DataSheet_1.docx-6-Supplementary_table_7_Multivariate_logistic_regression_analysis_adjusted_for_age_and_gender
Caption: run. The average sequencing depth was 39.09×, and the coverage rate was 96.49% ( **Supplementary Table 1**)  Click here for additional data file

Paper: PMC8281270
